Gene lists read by software from the paper's tables and supplementary files (Rummagene). Names were converted to human gene symbols, whatever the organism studied; row order is not kept.

Genes (10): ATP5PF, F10, F11, F12, F2, F3, F5, F7, F8, F9
Column: biomimetics-10-00260.nxml-Table_A1-Function; biomimetics-10-00260.nxml-Table_A2-Function; biomimetics-10-00260.nxml-Table_A3-Function; biomimetics-10-00260.nxml-Table_A4-Function

Paper: PMC12109539
